Paper: PMC12691638
Gene lists read by software from the paper's tables and supplementary files (Rummagene). Names were converted to human gene symbols, whatever the organism studied; row order is not kept.

Column: aac.00948-25-s0001.docx-0-State
Genes (7): CASP4, COX5A, ELANE, FLT3LG, KY, MITF, WHRN
